Paper: PMC10631115
Gene lists read by software from the paper's tables and supplementary files (Rummagene). Names were converted to human gene symbols, whatever the organism studied; row order is not kept.

Column: 12864_2023_9757_MOESM5_ESM.csv--gene
Caption: Additional file 5. The 16 unique top-1 SNPs selected by GWAS. Corresponding columns include rsID, CHR, gene, MAF,p-value, Ms, Ms,r,and #HTN patients explained
Genes (8): ASCC1, DNM3, ETFBKMT, HSPG2, PSMD13, SLC15A2, STX7, TET2

Column: 12864_2023_9757_MOESM3_ESM.csv--gene
Caption: Additional file 3. The top 188 SNPs ranked by Ms,r. Corresponding columns include rsID, Chromosome (CHR), gene, MAF, p-value, Ms, GPP, Ms,r,Rank_p-value, Rank_Ms, and Rank_Ms,r
Genes (118): AGL, AGXT2, AKR1E2, ALLC, ANKFN1, ANKRD26, ASCC1, ASCC3, ATF6, ATP8A2, BCHE, BRCA1, CA10, CD36, CLCN1, CLIC5, CNTNAP5, CORO7-PAM16, CRYBG1, CSMD1, CSMD2, DAB1, DIS3L2, DLG2, DNAH11, DOP1B, DRC1, DRC9, DSG2, EFCAB5, EPB41, EPHB1, ESRRG, FGD3, FIGNL1, FSCB, FUT9, GABRG3, GALNT15, GALNT7, GLB1L3, GNGT1, GOSR1, GRIK4, GTF3A, HCRTR2, HECW1, HNRNPA2B1, IL20RA, IL4R, ITGB6, ITPR2, ITPRID2, KANK4, KCNAB1, KDM4C, LAMC3, LINGO2, LPP, LRCH3, LUZP2, MACC1, MAG, MALRD1, MCM2, ME1, MECR, MLIP, MRPL52, MTUS1, MUC6, NEDD4L, NHSL1, NRG1, OVGP1, PAG1, PATJ, PAX5, PDCD1LG2, PDGFRL, PKHD1, PLCB1, PNMA8A, POLR1C, PRDM2, PREX2, PRUNE2, PSMD13, PTPRT, RAI1, RIPOR2, SEL1L, SH3PXD2A, SLC16A10, SLC26A9, SLC2A7, SLC35F4, SMAP1, STAT1, STK11IP, STK24, STK38L, TGFA, TGM4, THSD7B, TLR10, TMPRSS9, TPRG1, TRIP13, TTC27, TUBB4B, TUT4, USP40, VPS35L, ZFHX3, ZFYVE27, ZNF22, ZNF823

Column: 12864_2023_9757_MOESM2_ESM.csv--gene
Caption: Additional file 2. The top 188 SNPs ranked by Ms. Corresponding columns include rsID, CHR, gene, MAF, p-value, Ms, GPP, Ms,r, Rank_p-value, Rank_Ms, and Rank_Ms,r
Genes (115): AGL, AGPS, ALLC, ASCC1, ATXN7L3B, BMS1, CA10, CADPS, CARMIL3, CCDC141, CCDC149, CCDC39, CD36, CDKAL1, CEACAM5, CLEC1B, CORO7-PAM16, CSMD2, DCAF4, DCDC2, DLG2, DNM3, DOCK9, DSCAM, EFCAB6, ERBB4, ESRRG, ETFBKMT, FAM107B, FBXO7, FKTN, FMN2, FSCB, FXYD6-FXYD2, GATB, GCOM1, GIMAP5, GNGT1, GOLGB1, GRM5, HCRTR2, HECW1, HSPA12A, HSPG2, HYLS1, IFT43, IL20RA, IQGAP2, ITGB6, ITPRID2, KCNK10, LARGE1, LHFPL3, LUZP2, MAGI2, MAN1C1, MAP3K13, MAPRE2, MCM2, MTUS1, MUC6, NCKAP1, NCOA3, NEDD4L, NKAIN2, OPA1, OR7A17, OR8J1, OR8K1, OR8U3, OR9G1, PCSK6, PDZRN3, PREX2, PRKAG2, PRKCE, PRR16, PRSS23, PRUNE2, PSMD13, PTPN3, RAI1, RBFOX1, RBM11, RCSD1, RIMBP2, ROBO1, SERPINB11, SH2B3, SLC13A1, SLC15A2, SLC16A10, SLC22A7, SMAP1, STK11IP, STX7, STXBP6, SULT1C3, TCP11L1, TET2, TLR10, TMC2, TMIGD3, TNXB, TRIP13, TRPM1, TTC6, TUBB4B, TUT4, TYW2, VDR, ZBTB24, ZDHHC3, ZFYVE27, ZNF823

Column: 12864_2023_9757_MOESM6_ESM.csv--gene
Caption: Additional file 6. The 25 unique top-1 SNPs selected by IBI. Corresponding columns include rsID, CHR, gene, MAF,p-value, Ms, Ms,r, and #HTN patients explained
Genes (16): AGL, AKR1E2, ASCC1, BCHE, CSMD1, FGD3, GRIK4, HECW1, ITGB6, MALRD1, MRPL52, POLR1C, PREX2, PSMD13, RAI1, VPS35L

Column: 12864_2023_9757_MOESM1_ESM.csv--gene
Caption: Additional file 1. The top 188 SNPs ranked by p-value. Corresponding columns include rsID, CHR, gene, MAF, p-value,Ms, GPP, Ms,r, Rank_p-value, Rank_Ms, and Rank_Ms,r
Genes (119): ADAMTSL1, ADD2, AGL, AGPS, ASCC1, ATXN7L3B, BMS1, CA10, CADPS, CARMIL3, CCDC141, CCDC149, CCDC39, CD36, CDKAL1, CEACAM5, CMTM7, CORO7-PAM16, DCAF4, DCDC2, DLG2, DLGAP1, DNM3, DOCK9, DSCAM, EFCAB6, ERBB4, ETFBKMT, EYA2, FAM107B, FBXO7, FKTN, FMN2, FSCB, FXYD6-FXYD2, GALNTL6, GATB, GCOM1, GIMAP5, GNGT1, GOLGB1, GRM5, HECW1, HSPA12A, HSPG2, HYLS1, IFT43, IQGAP2, IQSEC1, ITGB6, KALRN, KCNK10, LARGE1, LHFPL3, LUZP2, MAGI2, MAP3K13, MAP4K5, MAPRE2, MCM2, MTUS1, MUC6, NCKAP1, NCOA3, NEDD4L, NGEF, NKAIN2, NRG1, OPA1, OR7A17, OR8J1, OR8K1, OR8U3, OR9G1, PATJ, PCSK6, PDZRN3, PKHD1, PLEKHB1, PREX2, PRKAG2, PRKCE, PRR16, PRSS23, PRUNE2, PSMD13, PTPN3, RAI1, RASSF8, RBFOX1, RBM11, RCSD1, RIMBP2, ROBO1, SERPINB11, SH2B3, SLC13A1, SLC15A2, SLC22A7, SMAP1, STX7, STXBP6, SULT1C3, TAS1R2, TCP11L1, TEKT3, TET2, TMC2, TMEM132D, TMIGD3, TNXB, TRPM1, TTC21B, TTC6, TUBB4B, TUT4, TYW2, VDR, ZDHHC3
